Paper: PMC12037006
Source: Rummagene, which extracts columns of genes from supplementary tables. Genes are given as human symbols even where the study used another organism, and not in the table's order.

Column: pnas.2426385122.sapp.pdf-1-Gene
Genes (5): FSTL3, CCN2, NUAK1, TAP1, TAP2

Column: pnas.2426385122.sd01.xlsx-sig_DE_sorted-gene_name; pnas.2426385122.sd01.xlsx-sig_DE_sorted-hgnc_id
Genes (1101): PIK3C2B, SIGIRR, APOBEC2, A4GALT, WDR54, CGB7, TMEM9, MPZL1, TMEM52B, MYRF, ENKUR, KHDRBS3, H2AJ, TGFB2, ZNF554, CYP26A1, COX20, RRS1, PRLR, LY6G6C, ART4, ACER2, MMP15, APBB2, H2AC25, ZNF280B, NECTIN2, DUSP9, TMEM74B, MYCN, MT1G, PAEP, CLDN10, SLC7A8, AMPD3, SEL1L3, NEDD4L, KCNG1, PROB1, MPP1, SLC5A6, NCKAP5L, CCDC68, GLTP, TMEM65, SGK1, ZNF280A, SLC12A2, DCTD, ABCB6, UGDH, CNPY4, CELSR1, VSIR, TMC5, GCH1, RNF144B, CKMT1B, OTUD3, ITPR2, ATP10B, TMEM256, EDN3, ATP10D, WWC2, LYPD3, LAD1, MYC, IGSF9, ARHGEF12, SLC22A15, FOXI3, C3orf52, ROR1, ABCC2, MTM1, PTGDS, TACC2, PLAC8, MAP3K4, PRKCA, FKTN, PDZD2, ZNF165, SHROOM3, AKR1B15, HOXC13, TMEM158, ACAN, MYL10, MUCL1, INTS2, PRSS22, TNIK, LTF, LHFPL6, EPHB2, PKIB, FAM3C, SEMA3B, ATP1B1, BMPER, AFF1, NFE2L3, SPTLC3, SLC6A12, ASAP2, JAM3, MXRA5, GLA, CYBRD1, NACAD, EEPD1, SLC19A3, CTNND2, YEATS2, CCND1, RHOV, ZNF845, EPOR, FBXO32, STRA6, CYBA, SLC6A19, NPHP3, IKBIP, ENGASE, EFR3B, ZNF750, PROM2, SH3RF1, THOP1, BDKRB2, CROT, SORCS2, STEAP4, DDIT4L, PLB1, KCNJ16, IGSF9B, CILP2, PLPP3, CLDN19, NEURL1B, DACH2, MYL4, HDAC5, P4HA1, SESN3, GPRC5A, SLC1A2, NLRP10, KIF13A, IRX4, ARHGAP42, H4C8, CLMN, GLUL, RTKN, MMP11, BARX2, TBXA2R, HSPB8, EEA1, CABYR, MARK1, RFLNA, ATP6V1C2, KANK1, DOC2B, CASTOR2, ARHGAP27, PDE7A, LGALS16, TUBB3, TRPV2, DACT2, ESRRG, CDH1, BRAF, PHYHIPL, SPDYC, TCHHL1, SVEP1, NTN4, CD96, TFAP2C, PIK3IP1, TPPP3, ZNF488, MORN3, TTYH1, FSTL3, CHST14, GPR155, GPAT3, PACRGL, PLXNA2, SLC6A11, HDIP1, CRACDL, GEMIN2, GADD45A, SORL1, NLRP7, FARP1, ZNF780A, BDNF, KIF17, MTHFD1L, SYT7, GALNT7, RIPOR1, RALGPS2, C11orf96, THYN1, FAM13A, GAST, SHROOM4, PLPP7, METRNL, CAPS, TGFB1, GADD45G, PMAIP1, TMEM200B, TET2, C2CD3, AIRE, B4GALT2, TNF, BLNK, SPIRE2, HSPA12A, TGFBR2, EXTL1, SLC18B1, MEP1A, SMIM5, NEURL1, FRYL, ZFAT, GKN1, ZNF292, CFAP74, SLC25A35, CASTOR1, ESAM, ARHGAP23, ST3GAL4, POU2F3, TYRO3, B3GALNT1, DPH5, CP, WNT3, FAM167A, CSF3R, NCOA1, CCDC81, MSI2, KALRN, ZNF32, PGRMC1, CNNM2, GULP1, FSTL1, PRKCZ, SLC9A2, UBQLN4, ARL4C, UPK1A, SMAD3, DUSP16, SLC22A23, ARHGAP28, CDKN1A, CCN2, CYP2C18, RAP1B, RAB25, EIF2AK4, SMOC1, MTMR11, OAT, THBD, LAMP3, GBGT1, TMEM139, SKIDA1, SYNGR3, HECW2, MPIG6B, IGFL2, ROBO3, TMC3, DUSP8, SYNJ2, RAB30, PLA2G4F, BNC1, HAT1, MTSS1, SPTLC2, LRP8, TEAD3, PLA2G7, MED12L, DUOXA1, CDH3, CREB5, CAPN12, TCHH, TCF7L1, VAV3, GLDN, CAP2, PVR, MXD1, MVB12B, C6orf136, STON1, PADI1, ARL4A, SLC19A2, ZNF117, CGB8, SNAP91, BAMBI, ACKR3, VANGL2, TNFRSF11A, EDNRB, TPCN1, TARBP1, PLAC9, ASPHD2, IL1R2, SLC38A11, NANOS1, MUC15, TAB3, TSKS, SEC14L1, RGS16, TMTC2, SLC68A1, IFNGR2, NEXN, CENPO, ARHGEF28, ABTB2, SDK1, OSBP2, LZTFL1, PYCR1, PSTPIP2, PLEKHG5, TOE1, ACHE, TPM2, NPL, FLVCR2, RILP, COL14A1, PPM1L, SCARA3, AMMECR1, LRIG3, ESYT3, NECTIN3, SLC9A3, ACSS1, UMPS, HSD17B1, TAP1, LPAR2, ASXL3, RHPN2, COBL, NKIRAS1, ICA1L, KYNU, HSPB1, CBX7, ALOX5, CDC25B, C10orf95, SPHK1, STXBP1, STX2, FER1L5, GSTA3, STOML1, HECTD1, KRT23, TMPRSS11E, KCNN4, ITGA6, EMP2, KLF4, LONRF2, TECPR1, LVRN, FHDC1, TENT5B, NR5A2, PTK2B, MKNK2, TAF4B, CDK2, CXCR6, KIAA1549, H2BC21, RIT2, CLC, LPCAT4, IL36RN, ABHD15, SLC52A3, LURAP1, ARHGAP18, CFAP36, ADGRF5, TCAF1, CLIC5, UAP1, ACSF2, TM4SF5, DAB2, CLSTN3, PSMB8, TMEM176B, A2ML1, GTF2I, TBX3, PLA2G2F, OSBPL6, CNNM4, ULK1, NAT2, CTIF, MAP1A, RBBP6, FAM184A, TCEAL1, DKK1, RB1, ULK2, CST1, DZIP1, AGXT, XPNPEP2, HHAT, EFS, RAB9A, MNMIP1, CFAP107, RALGAPA2, NR4A1, NOG, PLAUR, BSN, HSPA1B, MEST, HSD11B2, PPM1B, FZD8, DHRS9, ERV3-1, PRCP, MORN2, SFXN4, PDZRN3, H3C10, CEP78, ATP2C2, STON2, SLC19A1, LTBP1, ADAMTS2, DPEP2, LYPD5, RNF128, CAV2, MSX2, ZFP36L2, PAQR8, FAR2, GALNT3, ARSB, DUOX2, CCNB1, TJP3, MREG, FRZB, PDGFRL, TFCP2L1, PKD2, LTBP2, PLEKHF1, DSE, PRR9, FBLN5, ELOVL4, FRMPD1, TFEB, PSCA, INA, KAT2B, KCTD1, GFPT2, ANO7, SLC38A3, MVK, CFAP20, ATP2B4, COA7, DEPDC1B, SEMA3G, RIPOR2, IGDCC3, RYBP, SEMA5A, NEB, ASGR1, SH2D5, PDGFRB, EPHB4, SIAH1, ANTXR1, KLF5, H2BC8, SLC16A1, ENDOG, RASGRP2, RPGRIP1, ENOSF1, PAK3, SP6, CTH, FANCA, IGFBP4, TRO, CYP24A1, PARM1, PEAK1, SCUBE3, SGPP2, CSHL1, VSTM2L, MPP7, ZBED6, RBM38, PHOSPHO1, TMEM247, NDRG2, OVGP1, CA12, CYGB, DEPP1, NOSTRIN, LCOR, SCCPDH, OPRK1, PPME1, ATOH8, MXRA7, FAM8A1, GJA5, CATSPERB, FGFR4, SERPINE2, HAP1, GPR68, ERVW-1, CCDC33, THSD7A, ADAP1, TAP2, AZIN1, TACR3, FADS2, NCMAP, LEMD1, ARHGEF40, DOT1L, BASP1, SLC13A4, APOL4, MGAT2, RBM45, FOXO6, CDO1, ARHGEF37, H2BC18, CPPED1, GPX7, MISP, CTNNAL1, HELZ, DYSF, TRIB1, ADHFE1, SYT16, PPP4R4, ETS2, MT1E, KIAA0040, P3H1, CYP11A1, BTG2, UBALD2, ARRB1, PIM3, BORCS6, SYNGR1, SVIL, CLCA2, DNAJC6, GDPD5, ALS2CL, CEACAM1, PRXL2A, SLC7A7, ABCA12, SPDYA, CALM2, AGAP1, SLC30A2, BEX3, CCDC97, SLC16A13, MYO10, CKMT1A, CHST7, CCR7, SYNPO2L, PLAAT5, WNT11, OLFML1, RPP40, AMOTL2, KIAA1671, TLL2, VASN, COLEC12, ARHGAP31, ST18, WRAP73, HRH1, C2orf72, HUNK, BMP6, AQP3, ATOSA, C4BPA, GPC3, APELA, TRIM8, PRDM16, SH3BGRL2, THEM5, SPATA13, HIP1, POSTN, IGSF5, HR, PSMB9, ECM1, TSPAN13, SLC39A4, IRAG1, RWDD2A, NMNAT2, LMO2, SGCE, EZR, C1orf21, NEBL, ANKRD13B, DENND2D, PROSER2, ZNF391, MICALL2, ACVR1, SH3TC2, EBF4, FSD1, TEK, BCL2, ZNF799, LHB, ZDHHC1, CEP68, EPPK1, AHR, NR4A3, TP53I13, HOPX, GABRA3, FAM222A, CRISPLD1, DNMT3L, GREM2, MEPE, HDGFL3, INSL4, KLF2, PPM1D, PHF20, ASB2, RAP1GAP, CLIP3, ARMCX1, PDCD1LG2, PARVA, FHIP1A, UNC5A, SORBS1, NES, IDS, CEBPA, RIN3, FIGN, ZBTB7C, SPRY4, RTTN, STAT4, SPATA22, GYS1, NFE2, MISP3, CXCL12, ENDOU, SLPI, SDS, KCNK5, MUC4, DENND5B, CFAP43, STK40, SEMA6A, PRR15, SLC43A2, FBN1, ALDH4A1, VOPP1, ATG9B, AQP11, SLC6A17, TNFRSF1B, PRR5, ABHD5, ATP7B, PLEKHG1, RAP1GAP2, JAM2, NXNL2, NUDT4, ZNF641, CDR2L, BMP8B, FYN, CTSE, TAC3, SPA17, AADACL3, MTUS1, ADGRG1, CPEB4, MEIS2, BTK, SLC25A29, ZNF711, ADCY2, RECK, BBOF1, ADAMTS15, CDKL5, ALAS1, PTPN21, NATD1, KIFBP, PLIN4, MXRA8, TCF4, SPSB4, ZNF772, CCSAP, PLEKHA6, RCAN3, PTPN9, CRYBG2, OFD1, COL26A1, FAM135A, TUBA4A, TCL1B, C9, SEMA4G, COXFA4L3, SLC2A8, ZNF639, NHERF1, INHBA, SOCS2, TREML2, ANK3, SH3GLB2, MTNR1B, ZNF684, TGM1, GAREM2, SYN3, ARL14EPL, SCIN, JUP, FAM169A, HID1, TMPRSS2, KCNK3, ENPP1, OAF, C1orf226, BLACAT1, NREP, ANO1, ERVFRD-1, NPAS1, CGB3, TRPV6, ACSL4, KAZALD1, SLC6A9, ERVV-2, SLC22A11, CYP2S1, KCNJ5, CRH, CCNYL1, GRAMD1C, SPN, CEP85, ANKRD33B, TIPE1, OR2B6, ADAMTS6, STX1B, PPFIBP1, EXPH5, SH3TC1, SEMA6D, JDP2, PIP5K1B, TMEM45A, FAM131A, P2RY6, ACOT7, FIBCD1, F2RL1, EIF2B2, KIAA1614, SMAD7, ADGRL3, FURIN, ABHD8, PDGFB, TBX20, CYP19A1, MLLT1, UBASH3B, ERVV-1, CPED1, ATXN2, TMEM79, PPP1R9A, DUOX1, NMRK2, GJB4, TMEM80, FHL1, ANXA1, SLC8A3, PHLDB3, TP73, UGT1A7, UPP1, SPRY2, CLMB, ETV5, GMCL1, SLC25A4, S1PR3, C5orf46, AUNIP, GPRIN2, ELF3, LDHB, KCTD15, COPZ2, ARHGEF26, TC2N, EPB41L3, GAS2L3, H2BC17, ATP6V0A1, TKT, EXOC6B, STARD8, PTPRR, ANKFN1, PNPLA3, NID2, IFT57, JPH2, SALL4, GPC4, PRDM5, KIAA1217, NOS3, KMO, PDK2, ZNF358, TRIM55, ARSI, ID2, GABRE, SNX18, TMEM37, MYOZ1, CACNA2D3, IL6ST, CDH5, TANGO6, ZFP57, ZNF689, RAB3B, IFT43, FNIP2, GPBAR1, BCORL1, OGDH, LRATD1, MC1R, TTC39A, AAK1, ANXA9, RPL3L, LRRN1, CEND1, CCNP, AQP1, SRPX2, ANGPT1, USP44, MYOCD, ZNF185, ABCA1, SLC40A1, IL27RA, SYDE2, FZD7, LGALS13, ATG2A, FDX1, HPDL, ADAMTS5, PLAU, CSH2, MRAP2, MTARC2, SACK1D, TIAM2, DAW1, HLTF, ZNF443, CLIP1, EXTL3, INAVA, ZDHHC14, NABP1, TNFRSF21, TRIM58, PPM1K, PITPNC1, NADK, GPR157, SNX27, SACK1F, NUAK1, APMAP, SEMA4F, EHBP1, HPGD, PYGO1, KHK, TP63, HACD2, UST, ABHD6, SPINT1, HADH, ACYP1, ZNF114, MED13, SLC25A30, OTUB2, IL11RA, RGS2, TTC21B, EXT1, BMPR1B, HHIPL1, SMARCD3, PLA1A, FRRS1, TPST1, ATP8A2, CGB5, VAMP2, APPBP2, DPEP2NB, MYO5A, TSPAN15, MT1H, NR2F6, FBLL1, ZBED8, SDC1, PRKG1, C7orf57, PLEKHH1, GJA1, SKP2, DNAJB4, POF1B, GPX8, XKRX, XYLT2, GRHL3, WDR5B, MPPE1, YPEL4, SLC17A4, RUBCN, MAML3, NHSL1, GH2, WNT4, SLCO2A1, ADGRB2, CPS1, ACVRL1, BAIAP2L1, LMO7, COLQ, MAMDC2, SPINDOC, DPF3, HEXIM1, LIPK, LHX4, INPP5D, ZNF385A, DNMT3B, OVOL1, DHRS3, MOCOS, SLC9A1, NRCAM, CDK6, TTC7B, NIPSNAP1, IFITM2, ZC2HC1C, FBRS, NXPH3, IBTK, HRCT1, XCR1, SLC11A1, MYLK, DHRS13, BTG1, PMS2, SPRED1, PPIP5K1, H2AC8, RHOBTB1, PLEKHG2, CKB, BCL9L, TUBB2A, C1QTNF1, FMNL1, MYO5B, CMYA5, GABRQ, WWTR1, ITGB3
